Paper: PMC11882939 (part 3 of 4)
Source: Rummagene, which extracts columns of genes from supplementary tables. Genes are given as human symbols even where the study used another organism, and not in the table's order.

Column: 42003_2025_7842_MOESM4_ESM.xlsx-RI_sgRBPMS-2-GeneID
Genes (2475): AAAS, AACS, AAMP, AARS1, AASS, ABCA2, ABCA7, ABCB6, ABCB8, ABCC10, ABCC3, ABCC5, ABCD4, ABCF3, ABCG1, ABCG4, ABHD11, ABHD14A-ACY1, ABHD14B, ABHD16A, ABHD17A, ABHD4, ABL2, ABTB1, ACAA1, ACAD10, ACAD11, ACAD8, ACAD9, ACADVL, ACBD4, ACCS, ACD, ACP2, ACP6, ACTB, ACTG1, ACTMAP, ACTR10, ACTR1B, ACTR3, ACVR2B, ACY1, ADA, ADAM17, ADAM32, ADAMTS1, ADAMTS7, ADAR, ADARB1, ADCK5, ADCY3, ADCY6, ADD1, ADGRB2, ADGRE5, ADGRF1, ADHFE1, ADM, ADSL, AEBP1, AFTPH, AGER, AHCY, AIFM1, AIM2, AIMP1, AK2, AKAP8L, AKIP1, AKNA, AKR1B1, AKR1C1, AKR1C2, AKT1, AKT2, ALAD, ALDH16A1, ALDH1L1, ALDH3A2, ALDH3B1, ALDH4A1, ALG10, ALG9, ALKBH2, ALKBH6, ALOX15, ALPK1, ALS2CL, AMBRA1, AMD1, AMDHD2, AMT, AMZ2, ANAPC5, ANK3, ANKHD1-EIF4EBP3, ANKLE1, ANKRD11, ANKRD13B, ANKRD13D, ANKRD28, ANKRD36B, ANKRD52, ANKRD54, ANKS3, ANKZF1, ANO1, ANO7, ANO9, ANXA4, ANXA5, AP1G1, AP1G2, AP1M2, AP3B2, AP3D1, AP4M1, AP5Z1, APAF1, APBA3, APBB1, APBB3, APC2, APEH, APEX1, APOL3, APTX, AQP3, AQR, ARAF, ARAP1, ARAP3, ARF1, ARF5, ARFGAP1, ARFRP1, ARGLU1, ARHGAP21, ARHGAP23, ARHGAP26, ARHGAP27, ARHGAP30, ARHGAP32, ARHGAP33, ARHGAP35, ARHGAP4, ARHGAP45, ARHGDIA, ARHGEF1, ARHGEF16, ARHGEF18, ARHGEF39, ARHGEF4, ARHGEF40, ARID1A, ARID5A, ARL16, ARL2, ARL6IP4, ARL8A, ARMC10, ARMCX4, ARPC3, ARRDC1, ARSA, ARSJ, ARTN, ASAH1, ASB13, ASCC2, ASIC3, ASL, ASPSCR1, ASTE1, ASXL1, ATAD3A, ATAD3B, ATAT1, ATF3, ATG13, ATG16L1, ATG16L2, ATG3, ATG4B, ATG4D, ATOSB, ATP13A1, ATP13A2, ATP1A3, ATP5F1D, ATP5MC1, ATP5PO, ATP6AP2, ATP6V0B, ATP7B, ATPAF2, ATR, ATRIP, ATRX, ATXN2L, ATXN7L2, AUP1, AVIL, AXIN1, AZIN2, B2M, B3GALNT1, B4GALNT1, B4GALNT3, B4GALNT4, B4GALT3, B9D1, BAP1, BAX, BAZ2A, BBS1, BBS2, BCAM, BCKDHA, BCKDK, BCL2L11, BCL3, BCLAF1, BCS1L, BDH2, BDNF, BECN1, BEST1, BHLHE40, BICD2, BICDL2, BID, BIRC2, BIRC5, BLTP2, BLVRB, BMAL1, BMI1, BPHL, BRAF, BRAT1, BRD2, BRD9, BRF1, BRMS1, BRPF1, BSDC1, BTBD3, BTF3, BTN3A1, BTN3A2, BTN3A3, BUD23, C12orf56, C14orf93, C19orf33, C19orf47, C1D, C1R, C1orf159, C1orf174, C1orf35, C21orf58, C2CD2L, C6orf136, C8orf33, C8orf58, C9orf72, CACNA2D3, CACNB3, CACNB4, CACTIN, CAD, CALB1, CALCOCO1, CALM3, CAMK1, CAMK2B, CAMKV, CANT1, CAPG, CAPN1, CAPN10, CAPN12, CAPN2, CAPRIN2, CAPZB, CARD14, CARD19, CARD8, CARD9, CARM1, CARNS1, CARS1, CARS2, CASC3, CASKIN2, CASP1, CASP2, CAST, CATSPER2, CBARP, CBLB, CC2D1B, CC2D2A, CCAR2, CCDC125, CCDC136, CCDC14, CCDC150, CCDC157, CCDC159, CCDC17, CCDC180, CCDC24, CCDC28B, CCDC57, CCDC78, CCDC82, CCDC88A, CCDC90B, CCDC9B, CCER2, CCHCR1, CCN1, CCNB2, CCNDBP1, CCNJL, CCNK, CCNL2, CCS, CCT8, CD151, CD164, CD22, CD247, CD274, CD276, CD37, CD46, CD55, CD82, CD9, CDC23, CDC37, CDC40, CDC42SE1, CDCA2, CDCA3, CDCA5, CDCA7, CDIN1, CDIPT, CDK10, CDK11A, CDK16, CDK18, CDK2, CDK20, CDK4, CDK5RAP3, CELSR1, CELSR2, CELSR3, CENATAC, CENPT, CENPV, CENPX, CEP104, CEP120, CEP128, CEP131, CEP164, CEP170, CEP192, CEP290, CEP350, CEP83, CEP95, CERS2, CERT1, CETN2, CFAP119, CFAP20, CFAP298, CFAP298-TCP10L, CFAP410, CFAP69, CFB, CFH, CHCHD5, CHCHD7, CHD2, CHD4, CHD6, CHD8, CHD9, CHID1, CHKB, CHMP1A, CHMP2A, CHTF18, CHTOP, CIAO1, CIAO3, CIITA, CIRBP, CIZ1, CKAP2L, CKB, CLCN2, CLCN3, CLCN7, CLEC16A, CLEC2D, CLIC3, CLK1, CLK3, CLK4, CLMN, CLN3, CLPP, CLPTM1L, CLTCL1, CLUH, CMTM4, CNBP, CNKSR1, CNKSR2, CNNM3, CNOT3, CNPPD1, CNST, CNTRL, CNTROB, COASY, COCH, COG2, COG4, COL1A1, COL4A1, COL7A1, COL9A2, COL9A3, COMMD3, COMMD4, COMMD7, COMTD1, COP1, COPA, COPG1, COPS3, COPS5, COPS6, COQ10A, COQ6, COQ8A, COQ8B, CORO1A, COX4I1, COX7C, CPLANE1, CPNE1, CPNE2, CPNE3, CPNE9, CPSF1, CPSF7, CPT1B, CPT1C, CRACR2B, CRB3, CREB3, CREB3L4, CREBRF, CREBZF, CRELD1, CRIP2, CRTC2, CSAG1, CSF1, CSF1R, CSF3, CSK, CSNK1D, CSNK1G2, CSNK2A1, CSRP1, CSTPP1, CTC1, CTCF, CTDNEP1, CTNNB1, CTPS1, CTSA, CTSF, CTU2, CUEDC1, CUL7, CUL9, CUTA, CWC15, CWC25, CXCL2, CXCL3, CXXC1, CXorf38, CYB5A, CYB5D1, CYB5R1, CYB5R5, CYBA, CYP1A1, CYP27B1, CYP4V2, CYP51A1, CYTH2, DALRD3, DAP3, DAPK1, DARS2, DAXX, DAZAP2, DBF4B, DBN1, DBNL, DCAF11, DCAF13, DCAF15, DCDC1, DCTN1, DCTN2, DCUN1D4, DCXR, DDB2, DDIT3, DDR1, DDX11, DDX17, DDX19A, DDX23, DDX24, DDX27, DDX39A, DDX39B, DDX3X, DDX41, DDX46, DDX47, DDX5, DDX51, DDX52, DDX55, DDX56, DECR2, DEDD, DENND2B, DENND4B, DENND4C, DENND5A, DENND6B, DEPDC1, DERL2, DERL3, DET1, DFFB, DGAT1, DGCR2, DGCR8, DGKA, DGKZ, DHPS, DHRS1, DHRS12, DHRS2, DHRS4L2, DHX37, DHX38, DHX57, DHX8, DHX9, DISP1, DKC1, DLG1, DLG3, DLG4, DMAP1, DMKN, DMTN, DNAJA3, DNAJB12, DNAJB2, DNAJC11, DNAJC2, DNAJC4, DNAJC7, DNASE1, DNHD1, DNM1, DNMT1, DOCK6, DOCK9, DPAGT1, DPF1, DPH1, DPH7, DPM2, DPP3, DPP7, DPP9, DPY19L3, DRAP1, DRC12, DRC4, DRG2, DSN1, DTX3, DUS1L, DUS3L, DUS4L-BCAP29, DVL1, DVL2, DVL3, DXO, DYNC1H1, DYNC1I2, DYNC1LI1, DYNC2H1, DYNLL1, DYRK1B, DZIP3, E2F4, E2F5, E4F1, ECH1, ECHDC2, ECI2, ECM1, ECSIT, EDAR, EDC4, EDRF1, EED, EEF1A1, EEF1D, EEF2KMT, EEIG1, EFCAB14, EFCAB7, EFEMP1, EFEMP2, EFHC1, EFNA1, EFS, EFTUD2, EGFL8, EGLN2, EGR2, EHMT1, EHMT2, EIF1, EIF2A, EIF2AK4, EIF2B4, EIF2B5, EIF3B, EIF3D, EIF3G, EIF3M, EIF4A1, EIF4A2, EIF4G1, EIF4G2, EIF5, EIF5A, EIF6, ELAC2, ELF3, ELF4, ELMO2, ELMOD3, ELOB, ELOVL1, ELP1, ELP5, EMD, EME1, EME2, EMG1, EML2, EML3, ENDOV, ENO2, ENOSF1, EOGT, EPB41L2, EPC1, EPCAM, EPHA1, EPHB6, EPN3, EPOR, EPS8L1, EPS8L2, ERBB2, ERBB3, ERCC2, ERCC3, ERI1, ERLIN1, ERLIN2, ESPL1, ESPN, ESRP2, ESYT1, ESYT3, ETHE1, ETV4, EWSR1, EXOC3, EXOC3L1, EXOC7, EXOSC10, EXOSC2, EXOSC8, EXOSC9, EZH2, F11R, F12, FAAH, FADS3, FAF2, FAH, FAHD2A, FAHD2B, FAM111A, FAM133B, FAM135A, FAM219B, FAM241B, FAM3A, FAM50A, FAM76B, FAN1, FANCA, FANCG, FANCI, FANK1, FARSA, FASTK, FASTKD3, FASTKD4, FBF1, FBL, FBRSL1, FBXL15, FBXL6, FBXL8, FBXO27, FBXO8, FBXO9, FBXW10B, FBXW5, FCGRT, FCHSD1, FCSK, FDX2, FDXR, FGD2, FGD3, FGFR1, FHIP2B, FIBP, FIG4, FKBP1A, FKBP2, FKRP, FLAD1, FLII, FLNB, FLOT1, FMNL1, FN1, FNBP1L, FNDC4, FNTA, FRMD5, FSAF1, FSCN2, FSTL3, FTH1, FTSJ1, FTSJ3, FUS, FXR1, FXYD3, FXYD5, FZD6, FZR1, G6PC3, GABARAPL1, GADD45B, GAK, GALE, GALT, GAPDH, GARRE1, GARS1, GATD3, GBA1, GBA2, GBGT1, GBP1, GBP2, GBP3, GCA, GCDH, GDAP1, GDI1, GDI2, GDPD3, GET4, GFUS, GGA2, GGA3, GGH, GGNBP2, GIGYF1, GINS4, GIT1, GLA, GLG1, GLI2, GLYCTK, GLYR1, GMFG, GMIP, GMPPA, GMPPB, GMPR2, GNAS, GNB2, GNL3, GNPTG, GOLGA2, GOLGA8A, GON4L, GORASP1, GPAA1, GPAT3, GPAT4, GPATCH2L, GPATCH4, GPC1, GPD2, GPS1, GPS2, GRB7, GRHL1, GRHL2, GRINA, GRK2, GRN, GRSF1, GSAP, GSDMB, GSDMD, GSS, GSTK1, GSTP1, GSTZ1, GTF2F1, GTF2H2, GTF2H2C, GTF2H4, GTF3C1, GTF3C2, GTPBP2, GTPBP3, GTPBP4, GUK1, H2AZ1, H3-3B, HACL2, HADH, HADHA, HAGHL, HARS1, HARS2, HAT1, HAUS3, HAUS5, HAUS7, HAX1, HCFC1R1, HCN3, HDAC1, HDAC10, HDAC3, HDAC6, HDAC7, HDAC8, HDGF, HDLBP, HECTD3, HELLS, HELZ2, HEMK1, HEMK2, HERC5, HERPUD2, HEXA, HEXD, HEY1, HFE, HGS, HID1, HINT1, HIP1R, HIRIP3, HK1, HLA-A, HLA-B, HLA-DMA, HLA-DOB, HMBS, HMG20B, HMGA1, HMGN1, HMGN2, HMGXB3, HNRNPA1, HNRNPC, HNRNPH1, HNRNPH3, HNRNPL, HNRNPLL, HNRNPM, HNRNPU, HOOK2, HPS4, HRAS, HSD11B1L, HSD17B2, HSD17B4, HSDL1, HSF1, HSF4, HSP90B1, HSPA9, HSPE1, HSPG2, HSPH1, HTRA2, HTT, HYOU1, HYPK, IBTK, ICOSLG, IDH3A, IDH3B, IDI1, IFI16, IFI30, IFI44, IFRD2, IFT122, IFT140, IFT172, IFT22, IFT27, IFT43, IFT80, IFT88, IGF2R, IGSF9, IKBKB, IL11RA, IL12A, IL17RB, IL17RC, IL1B, IL32, IL6, ILF2, ILF3, ILK, ILKAP, IMP4, IMPDH2, INF2, ING4, INO80E, INPP5J, INPPL1, INTS11, INTS15, INTS3, INTS6, INTS6L, INTS8, INVS, IPO4, IQCC, IQCE, IQCK, IQGAP3, IRAK1, IRF3, IRF5, IRF7, IRF9, ISCU, ISYNA1, ITGA2B, ITGA3, ITGA5, ITGB1BP1, ITGB4, ITGB6, ITIH4, ITPRID2, ITSN1, ITSN2, IZUMO4, JAG1, JAK1, JMJD7-PLA2G4B, JMJD8, JTB, KAT6B, KAT8, KATNB1, KAZN, KCNAB2, KCNAB3, KCNN4, KDM2B, KDM3A, KDM3B, KDM5B, KDM5C, KDM6A, KDM8, KHDC4, KIAA1217, KIAA1671, KIF22, KIF2A, KIFBP, KIFC2, KIZ, KLC2, KLF4, KLF8, KLHDC2, KLHDC4, KLHDC9, KLHL21, KLK1, KLK5, KMT2D, KMT5C, KRABD2, KRI1, KRIT1, KRT13, KRT15, KRT17, KRT18, KRT5, KRT6A, KRT8, KRT80, KRTCAP2, KTN1, L3MBTL1, L3MBTL2, LAIR1, LAMA1, LAMB2, LAMP1, LARGE2, LARP1B, LARS1, LAT, LCK, LCN2, LCOR, LDAH, LDLRAP1, LEMD2, LEMD3, LFNG, LGALS1, LGALS9, LIG3, LIMD2, LIME1, LIN37, LLGL1, LLGL2, LMAN1L, LMF2, LMLN, LMNA, LMNTD2, LMO2, LOC102724159, LOC102724594, LONP1, LPCAT3, LPCAT4, LRAT, LRCH4, LRP1, LRP8, LRRC41, LRRC51, LRRC57, LRSAM1, LRWD1, LSM7, LSR, LSS, LTA4H, LTBR, LTC4S, LUC7L, LYPD3, LYPLA2, LYRM9, LZTR1, LZTS3, MACF1, MAD2L2, MAEA, MAF1, MAGED1, MAGED2, MAGED4, MAGIX, MAGOHB, MAMDC4, MAN2A2, MAN2B1, MAN2C1, MANBA, MANSC1, MAP2K2, MAP2K7, MAP3K1, MAP3K12, MAP3K14, MAP3K6, MAP3K7, MAP4K1, MAP4K2, MAP7D1, MAPK10, MAPK12, MAPK7, MAPK8IP3, MAPKBP1, MARCHF6, MARF1, MARS1, MAT2A, MAT2B, MATR3, MAU2, MBD1, MBD6, MBNL2, MBP, MCAM, MCM10, MCM3AP, MCM7, MCMDC2, MCOLN1, MCRIP1, MCRIP2, MCRS1, MDK, MDP1, MECR, MED1, MED12, MED13L, MED15, MED16, MED17, MED23, MED25, MED8, MEGF6, MEN1, METTL17, METTL23, METTL25B, METTL3, METTL4, METTL5, MFAP2, MFF, MFN1, MFN2, MFSD12, MFSD2A, MFSD8, MGAT4B, MIB2, MICAL1, MICAL2, MICALL2, MICU2, MIF4GD, MIIP, MINK1, MITD1, MKNK2, MKRN1, MLF2, MLKL, MLST8, MLX, MLXIP, MLXIPL, MMAB, MMP11, MMS19, MMS22L, MNMIP1, MOB2, MOCS2, MOGS, MOK, MORF4L1, MOSPD3, MOV10, MPDU1, MPDZ, MPHOSPH8, MPPE1, MPV17, MRNIP, MROH1, MROH6, MRPL2, MRPL20, MRPL23, MRPL28, MRPL4, MRPL49, MRPL52, MRPL55, MRPS18A, MRPS22, MRPS24, MRRF, MSH5, MSL1, MSL3, MSRB1, MSTO1, MT1X, MT2A, MTA1, MTA2, MTCH1, MTF2, MTG1, MTHFD1, MTHFR, MTMR11, MTMR2, MTO1, MTUS1, MTX1, MUS81, MUTYH, MVD, MXD3, MYBBP1A, MYD88, MYL6, MYL6B, MYO15B, MYO18A, MYO9A, MYO9B, MYRF, MYSM1, MZF1, N4BP2L2, NAA10, NAA25, NAA40, NAALAD2, NABP1, NABP2, NACA, NADSYN1, NAGK, NAGPA, NAGS, NAPA, NAPEPLD, NAPRT, NARF, NARS1, NAT9, NBEAL2, NBPF26, NBPF9, NCAPD2, NCAPG2, NCAPH2, NCF1, NCK1, NCKIPSD, NCLN, NCOR2, NDEL1, NDRG2, NDRG4, NDUFA10, NDUFA11, NDUFAF7, NDUFB10, NDUFS2, NDUFS3, NDUFS7, NDUFV1, NECAB3, NECAP1, NECAP2, NEDD1, NEDD4L, NEIL1, NEIL2, NEK1, NEK8, NEK9, NELFCD, NELFE, NEMF, NEURL4, NF1, NF2, NFATC4, NFE2L1, NFKB2, NFKBIA, NFKBID, NFKBIZ, NGDN, NGLY1, NICN1, NID2, NIP7, NISCH, NIT1, NIT2, NKIRAS2, NKTR, NLK, NLRC5, NME3, NME4, NMRAL1, NMRK1, NNT, NOC3L, NOL11, NOL3, NOL8, NOMO1, NONO, NOP16, NOP2, NOP53, NOP56, NOSIP, NOTCH4, NPAS2, NPC1, NPEPPS, NPHP1, NPHP3, NPHP4, NPIPA1, NPIPB4, NPR2, NPRL2, NR1H2, NR1H3, NR2C1, NR2C2, NRBP2, NSD1, NSMAF, NSMCE1, NSMF, NSUN5, NT5C, NT5C2, NT5C3B, NT5DC2, NUBP2, NUCB1, NUCLEOLIN, NUDT17, NUDT22, NUDT5, NUDT6, NUDT8, NUMA1, NUP160, NUP35, NUP54, NUP62, NUP85, NUP88, NXF1, OAZ1, OBSL1, OCEL1, OCIAD2, ODAD1, OGFOD2, OGG1, OGT, ORAI1, ORC2, ORMDL1, OS9, OSBPL2, OSBPL7, OSGEPL1, OST4, OTUB1, OTUD5, OVGP1, OXA1L, OXSM, P2RX4, P3H1, P3H3, P4HA2, P4HTM, PA2G4, PABIR3, PABPC1, PABPC4, PACS2, PADI2, PAF1, PAN2, PAQR6, PARN, PARP1, PARP10, PARP9, PAWR, PAX6, PAXX, PBXIP1, PCBP2, PCBP4, PCCB, PCK2, PCNX2, PCSK4, PCSK7, PCYT1A, PCYT2, PDCD2L, PDCD6, PDE4DIP, PDGFC, PDHB, PDLIM4, PDPR, PDXDC1, PDZD11, PDZD7, PEAR1, PELP1, PER1, PER3, PEX1, PFAS, PFDN5, PFKL, PFKM, PGAP1, PGAP2, PGAP3, PGGHG, PHAF1, PHB2, PHC1, PHF1, PHF12, PHF19, PHF20L1, PHF7, PHGDH, PHIP, PHKG2, PHLDB1, PHPT1, PI4KA, PIANP, PIAS3, PICK1, PIDD1, PIEZO1, PIGA, PIGH, PIGO, PIGQ, PIGS, PIGT, PIGV, PIH1D1, PIK3C2B, PIK3CA, PILRB, PIN1, PINK1, PIP4K2C, PIP4P1, PIP5KL1, PISD, PITPNM1, PITRM1, PKD1, PKD2, PKN1, PKP3, PLA2G4B, PLAGL1, PLCB2, PLCD1, PLD2, PLD3, PLEKHA1, PLEKHG3, PLEKHG5, PLEKHH2, PLEKHJ1, PLEKHM2, PLEKHN1, PLK2, PLK3, PLOD3, PLPBP, PLPP5, PLPPR3, PLSCR1, PLSCR3, PLXNB1, PLXNB2, PLXNB3, PMEL, PML, PMM1, PMM2, PMPCA, PNCK, PNISR, PNKP, PNP, PNPLA2, PNPLA6, PNPO, PNPT1, PODXL, POFUT2, POGLUT2, POGZ, POLD1, POLE3, POLG, POLK, POLM, POLR1C, POLR2E, POLR2G, POLR2I, POLR3C, POLR3GL, POLRMT, POMGNT1, POMT1, POMT2, POMZP3, POP5, POR, PORCN, POT1, PPIA, PPIE, PPIL2, PPM1F, PPM1M, PPME1, PPOX, PPP1CA, PPP1R12C, PPP1R16A, PPP1R35, PPP1R8, PPP2CB, PPP2R1B, PPP2R2A, PPP2R2B, PPP2R2D, PPP2R3B, PPP2R5D, PPP4C, PPP5C, PPT1, PQBP1, PRB3, PRC1, PRDM5, PREB, PRG2, PRICKLE3, PRICKLE4, PRIM1, PRKAG1, PRKAG2, PRKCSH, PRMT2, PRMT5, PROSER3, PRP4K, PRPF31, PRPF38B, PRPF39, PRPF40B, PRR11, PRR14, PRR29, PRR5, PRRC2A, PRRG2, PRRT2, PRRT3, PRX, PSD4, PSMA1, PSMA4, PSMB10, PSMB4, PSMB8, PSMC1, PSMC3IP, PSMC4, PSMC5, PSMD10, PSMD11, PSMD12, PSMD13, PSMD2, PSMD4, PSMD8, PSME1, PSME2, PSRC1, PTBP1, PTBP2, PTCD3, PTCH1, PTDSS2, PTGES2, PTGS2, PTK7, PTMA, PTP4A3, PTPN18, PTPN21, PTPN6, PTPRF, PTPRM, PTPRS, PTPRZ1, PTTG1, PWWP3A, PXDN, PYCR1, QARS1, QKI, QRICH1, QSER1, QTRT1, R3HCC1, RAB11FIP1, RAB15, RAB24, RAB26, RAB34, RAB37, RAB3IP, RAB43, RAB4B, RAB7A, RABEPK, RABGGTA, RABGGTB, RABL6, RACK1, RAD23A, RAD50, RAD51D, RAD52, RAD54L2, RAD9A, RALGAPA1, RALGDS, RAN, RANBP1, RANBP3, RANGRF, RAPGEF3, RASSF4, RASSF7, RAVER1, RBBP7, RBCK1, RBM25, RBM3, RBM33, RBM39, RBM41, RBM45, RBM5, RBM6, RBM8A, RBMX, RC3H2, RCCD1, RCHY1, REC8, RELA, RELB, RELL2, RELT, REPS1, REST, RETREG2, REV1, REX1BD, REXO2, RFC5, RFNG, RFX5, RGL2, RGL3, RGL4, RGP1, RGS12, RGS2, RHBDF1, RHBDF2, RHOC, RHOT2, RHPN1, RIN3, RIOK1, RIOK3, RIPOR1, RLIG1, RMC1, RMDN3, RMND5B, RMP64, RNASEH2A, RNASEH2B, RNASEH2C, RNASEK, RNF10, RNF103, RNF123, RNF126, RNF167, RNF207, RNF213, RNF214, RNF215, RNF220, RNF39, RNF40, RNF44, RNH1, RNPC3, RNPEPL1, ROMO1, RPAIN, RPAP1, RPGR, RPL10, RPL10A, RPL11, RPL13, RPL13A, RPL14, RPL17, RPL18, RPL18A, RPL19, RPL23, RPL28, RPL3, RPL30, RPL31, RPL37A, RPL38, RPL4, RPL7A, RPL8, RPL9, RPLP0, RPLP1, RPP21, RPP30, RPRD1A, RPS10, RPS11, RPS13, RPS15, RPS15A, RPS16, RPS17, RPS18, RPS2, RPS20, RPS23, RPS26, RPS27, RPS27A, RPS27L, RPS28, RPS3, RPS4X, RPS6KB1, RPS6KB2, RPS7, RPS9, RPSA, RRAS, RREB1, RRM2, RRP12, RRP8, RSKR, RSRC2, RSRP1, RTF2, RTTN, RUFY1, RUSC1, RUVBL2, RWDD2B, S100A13, SAFB, SAMD4A, SAMD8, SAMD9L, SAMHD1, SAP30BP, SARM1, SART1, SASS6, SAT2, SBF1, SBNO2, SCAMP2, SCARB1, SCARB2, SCART1, SCEL, SCHIP1, SCLY, SCNN1D, SCRIB, SCRN2, SCYL1, SDC3, SDK1, SEC13, SEC14L1, SEC14L2, SEC24C, SEC31B, SELENOS, SEMA3B, SEMA4B, SEPTIN3, SEPTIN4, SEPTIN5, SEPTIN7, SERAC1, SETD4, SETD5, SETD6, SETDB1, SETMAR, SF1, SF3A2, SF3B1, SFI1, SFT2D1, SGCE, SGK1, SGSM2, SGSM3, SH2D3A, SH3BP2, SH3TC1, SH3TC2, SHFL, SHISA5, SHKBP1, SHMT2, SHPRH, SIGMAR1, SIMC1, SIPA1, SIPA1L1, SIRT6, SIRT7, SKIC2, SKIL, SLAIN2, SLC10A3, SLC12A4, SLC12A6, SLC16A3, SLC20A1, SLC22A5, SLC25A1, SLC25A11, SLC25A3, SLC25A30, SLC25A37, SLC25A39, SLC25A45, SLC26A6, SLC27A1, SLC29A1, SLC2A1, SLC2A11, SLC2A4RG, SLC2A6, SLC33A1, SLC33A2, SLC35A5, SLC35B1, SLC35H1, SLC37A4, SLC38A7, SLC39A10, SLC39A9, SLC3A2, SLC41A3, SLC44A1, SLC44A2, SLC48A1, SLC4A11, SLC50A1, SLC52A2, SLC52A3, SLC5A6, SLC66A1, SLC75A1, SLC7A6, SLC7A6OS, SLC9A6, SLU7, SLX4, SMAD3, SMARCA1, SMARCB1, SMARCC2, SMARCD3, SMARCE1, SMC4, SMIM15, SMOX, SMPD4, SMTN, SMYD2, SNAP23, SNRNP25, SNRNP48, SNRPA1, SNRPE, SNX15, SNX16, SNX17, SNX21, SNX22, SNX27, SOCS2, SORBS3, SORD, SPACA6, SPAG4, SPAG5, SPAG7, SPAG8, SPATA20, SPATA7, SPDYE5, SPECC1L, SPEF1, SPEF2, SPEG, SPG7, SPHK1, SPIN3, SPINT2, SPOCD1, SPRYD3, SPSB3, SPTAN1, SRA1, SREBF1, SREK1, SRP14, SRRM1, SRRM2, SRSF1, SRSF2, SRSF4, SRSF5, SRSF7, SSB, SSBP4, SSH3, SSR2, SSR4, SSRP1, SSX2IP, ST3GAL1, ST7L, STARD3, STARD3NL, STARD5, STARD9, STAT2, STAT5B, STAT6, STEAP2, STIL, STING1, STK11, STK16, STK40, STMN1, STOML2, STRADA, STRIP1, STRN4, STUB1, STX10, STX16, STX18, STX4, STXBP2, SUGP2, SULF2, SUN1, SUN2, SUOX, SUPT6H, SUPT7L, SYMPK, SYNE1, SYNE2, SYNE4, SYNM, SYT8, SYTL1, SYTL3, SYVN1, SZT2, TAB3, TACO1, TAF15, TAF1C, TAF1D, TAF6, TAF9B, TAFAZZIN, TAMM41, TANC1, TAP1, TARDBP, TASOR2, TATDN1, TBC1D10A, TBC1D20, TBC1D25, TBCA, TBCE, TBK1, TBL3, TCAIM, TCEA2, TCEAL4, TCF25, TCF3, TCF4, TCIRG1, TCOF1, TDG, TDRKH, TECR, TEDC2, TEFM, TEPSIN, TERF2, TFAP2A, TFAP4, TFG, TFPI, TGFB1I1, TGFBI, TGOLN2, THADA, THAP7, THBS1, THOC1, THOC6, THOP1, THUMPD1, TIAL1, TIMCC, TIMELESS, TIMM10B, TIMM17B, TIMM21, TINAGL1, TINF2, TJAP1, TJP2, TKFC, TKT, TLE2, TLN2, TM4SF1, TM7SF2, TMC6, TMED9, TMEM107, TMEM116, TMEM120A, TMEM126B, TMEM132A, TMEM138, TMEM141, TMEM145, TMEM147, TMEM150A, TMEM161A, TMEM169, TMEM175, TMEM184A, TMEM185A, TMEM191B, TMEM191C, TMEM205, TMEM208, TMEM218, TMEM222, TMEM234, TMEM25, TMEM250, TMEM259, TMEM33, TMEM41B, TMEM52, TMEM59L, TMEM79, TMEM80, TMEM8B, TMEM91, TMEM94, TMEM98, TMSB4X, TMTC4, TMUB2, TMX2, TNFAIP2, TNFRSF10B, TNFRSF14, TNFRSF25, TNK1, TNRC6A, TNS1, TNS2, TNS3, TONSL, TOP3B, TOPBP1, TOX4, TP53, TPCN1, TPM1, TPM2, TPM3, TPM4, TPP1, TPP2, TPR, TPT1, TRA2A, TRABD, TRAF4, TRAPPC11, TRAPPC2L, TRAPPC4, TRAPPC6B, TREX1, TRIM16, TRIM2, TRIM21, TRIM22, TRIM27, TRIM28, TRIM31, TRIM33, TRIM41, TRIM45, TRIM6, TRIM66, TRIM69, TRIP10, TRIP6, TRMT1, TRMT13, TRMT2B, TRMT6, TRMU, TRNAU1AP, TROAP, TRPM4, TRPM7, TRPS1, TRPT1, TRPV1, TRPV6, TSC1, TSC2, TSEN2, TSEN34, TSEN54, TSLIG2, TSLIG3C, TSNAXIP1, TSPAN1, TSPAN17, TSPAN31, TSPAN4, TSPYL2, TSTD1, TTC14, TTC19, TTC23, TTC3, TTC31, TTC5, TTC8, TTLL3, TTLL6, TUBA1A, TUBA1B, TUBA4A, TUBB6, TUBGCP4, TUBGCP6, TWNK, TXNDC12, TXNIP, TXNRD2, TYMP, U2AF1, U2AF1L4, UAP1L1, UBA5, UBA52, UBC, UBE2D3, UBE2Q1, UBE2T, UBE2V1, UBE3A, UBL5, UBQLN1, UBR1, UBXN1, UBXN11, UBXN4, UBXN6, UCK1, UCKL1, UFD1, UGP2, UHMK1, ULK2, ULK3, UNC119, UNC13D, UNC45A, UNC93B1, UPF1, UQCRC1, UQCRQ, UROD, USE1, USF2, USP11, USP14, USP15, USP16, USP20, USP21, USP34, USP39, USP42, USP5, UVSSA, VAMP1, VARS1, VARS2, VASH2, VAT1, VCP, VDAC2, VEPH1, VIM, VMA12, VPS11, VPS13B, VPS13D, VPS16, VPS26C, VPS28, VPS37A, VPS51, VPS52, WAC, WBP1, WDR11, WDR12, WDR13, WDR19, WDR24, WDR45, WDR46, WDR48, WDR54, WDR55, WDR6, WDR70, WDR73, WDR74, WDR81, WDR83, WDR90, WDR97, WDTC1, WFDC2, WHR1, WHRN, WRAP53, WWP2, XAB2, XBP1, XPNPEP1, XPO1, XPOT, XRCC1, YARS1, YBX3, YDJC, YIF1A, YIF1B, YIPF3, YJU2B, YPEL4, YWHAB, ZBED11, ZBTB17, ZBTB21, ZBTB35, ZC3H11A, ZC3H14, ZC3H18, ZCCHC18, ZCCHC8, ZDHHC12, ZDHHC13, ZDHHC23, ZDHHC4, ZDHHC5, ZFAND1, ZFAND2B, ZFC3H1, ZFP62, ZFP69B, ZFPL1, ZFTA, ZFYVE19, ZFYVE26, ZG16B, ZGPAT, ZKSCAN1, ZMIZ2, ZMYM2, ZMYM3, ZMYM5, ZNF10, ZNF12, ZNF160, ZNF181, ZNF226, ZNF232, ZNF248, ZNF266, ZNF275, ZNF276, ZNF3, ZNF311, ZNF317, ZNF333, ZNF34, ZNF383, ZNF419, ZNF446, ZNF517, ZNF577, ZNF587B, ZNF593, ZNF598, ZNF649, ZNF653, ZNF655, ZNF662, ZNF692, ZNF7, ZNF711, ZNF714, ZNF76, ZNF789, ZNG1A, ZNHIT6, ZSCAN2, ZSCAN21, ZSCAN25, ZSCAN31, ZSWIM7, ZSWIM8, ZSWIM9, ZWINT, ZYX, ZZZ3
